Paper: PMC9999173
Source: Rummagene, which extracts columns of genes from supplementary tables. Genes are given as human symbols even where the study used another organism, and not in the table's order.

Column: main.nxml--Compounds
Caption: relationships between the substances, targets, or signaling were represented by edges (Fig. 3 and **Table 2**)  Compound-target-signaling networksQuercetinFN1GPC1HMGB1HSPG2MMP2COL3A1CSGALNACT1CUL4BPTENSMAD2KaempferolMairinCyclopamine
Genes (10): SMAD2, FN1, PTEN, GPC1, COL3A1, CUL4B, CSGALNACT1, MMP2, HMGB1, HSPG2

Column: mmc1.docx-0-Gene_name
Caption: Multimedia component 1
Genes (12): FN1, SOX9, COL2A1, GAPDH, SOD2, SOD1, BAX, BCL2, NQO1, HMOX1, NFE2L2, ACAN
